Paper: PMC5542186
Gene lists read by software from the paper's tables and supplementary files (Rummagene). Names were converted to human gene symbols, whatever the organism studied; row order is not kept.

Column: oncotarget-08-45286-s003.xlsx-Sheet1-Unnamed_5
Caption: harbor at least one variant in any of the genes included in NB-panel (see **Supplementary Table 2**)
Genes (15): ALK, ARID1A, ATM, ATRX, MYCN, NF1, NOTCH1, PIK3CA, PTEN, PTPN11, RB1, RET, STK11, TIAM1, TP53

Column: oncotarget-08-45286.nxml--Gene
Caption: identify altered druggable targets and outcome predictors in neuroblastoma, we analyzed a collection of **1**  Genes and covered exons included in the customized NB-panelABL1AKT1ALKARID1AATMATRXBRAFCHEK2CKITEGFRERBB2FLT3MYCNNF1NOTCH1NRASPDGFRAPIK3CAPTENPTPN11RB1RETSRCSTK11TIAM1TP53
Genes (25): ABL1, AKT1, ALK, ARID1A, ATM, ATRX, BRAF, CHEK2, EGFR, ERBB2, FLT3, MYCN, NF1, NOTCH1, NRAS, PDGFRA, PIK3CA, PTEN, PTPN11, RB1, RET, SRC, STK11, TIAM1, TP53

Column: oncotarget-08-45286-s002.xlsx-S1_Amplicons_of_NB-panel-Table_S1_List_of_the_483_amplicons_which_are_included_in_the_customized_NB-panel
Caption: with implications in neuroblastoma or other cancers was designed and implemented (Table 1, see **Supplementary Table 1**)
Genes (26): ABL1, AKT1, ALK, ARID1A, ATM, ATRX, BRAF, CHEK2, EGFR, ERBB2, FLT3, KIT, MYCN, NF1, NOTCH1, NRAS, PDGFRA, PIK3CA, PTEN, PTPN11, RB1, RET, SRC, STK11, TIAM1, TP53

Column: oncotarget-08-45286-s004.xlsx-Sheet1-Unnamed_5
Caption: sites as well as deep intronic variants beyond 10 bases from the splicing site (**Supplementary Table 3**)
Genes (18): ABL1, AKT1, ALK, ARID1A, ATM, ATRX, EGFR, FLT3, MYCN, NF1, NOTCH1, PDGFRA, PTPN11, RB1, RET, STK11, TIAM1, TP53
